Paper: PMC8646091 (part 2 of 3)
Gene lists read by software from the paper's tables and supplementary files (Rummagene). Names were converted to human gene symbols, whatever the organism studied; row order is not kept.

Column: Table_5.xlsx-Parietal-Gene_ID
Caption: Click here for additional data file
Genes (675): CFD, FHL2, TCIRG1, COX7A2, EPCAM, S100A13, MISP, MACC1, ANKS4B, MDH1, VPREB1, CYSRT1, LSR, EMP3, NCF4, CIST1, GATM, SCD, IRX3, CRIP1, CXCL11, DERL3, SQOR, LGMN, S100A2, ALDOC, MPZL2, BZW2, CTNNA1, IDO1, FOS, TNFRSF4, HMGCS1, TINAGL1, RAB25, EZR, CDKN1A, ESRP1, PDGFA, MX2, FLNB, ADA, GIPC2, GARS1, HEBP2, FDFT1, F11R, PIM3, ALAS1, CD2AP, LTA4H, HBEGF, RGS10, CREG1, PKIA, NSDHL, CPD, VSIG2, MYO6, PTPRF, BICDL2, TMEM45A, KDELR3, IGFBP3, ANXA2, KLF3, PLEK, PLAUR, FTH1, GSTA2, CHI3L2, KRT18, CAPN8, CDKN1C, LMO7, SFTA2, SH2D1A, CCND2, CD7, SQLE, ANXA1, CDC42EP5, BLVRB, CD52, TXNIP, KLF5, HAMP, IDH1, ZDHHC9, CD4, IL4I1, CTSH, SPTSSB, MAL, GOT2, CSF1R, HES1, SELENOM, EDN1, ATF3, C3, KRTCAP3, ENDOD1, CASP6, KLF6, LRRC25, TMPRSS2, CFP, FGFBP1, PLAC8, IL22, AKR1C4, TNS4, ZFP36, TNFRSF25, TSC22D1, LTF, BCAS1, CXCR4, FBL, PRR15L, SPTBN1, MZB1, IQGAP2, MLPH, CHI3L1, NLRP3, CD24, TCF4, PSMB5, CSF1, LAMB3, HVCN1, PLGRKT, FOXA1, NFAM1, RIOK3, JUN, HMGB2, PRSS23, ATP8B1, SAMD9, EHF, VCL, CLEC4A, CD83, PRXL2A, FDPS, PLA2G7, PLAU, ITPKC, CTSV, CAPN2, DSP, SERPINH1, CDH17, KIF21A, MPEG1, CKB, STARD10, GAMT, CTLA4, LPCAT3, TSTD1, SPINT2, TPM4, RARRES2, PYCARD, MID1IP1, MEFV, CCL25, LAP3, MGST3, CHP1, ZBTB7C, C1QA, CD86, RHOU, KRT8, MX1, FABP3, LAG3, IDI1, CAMK2D, HS3ST1, CYP51A1, ATP1B1, EIF4EBP1, VIM, SPP1, LDHA, TSPAN1, BPI, ELOVL6, LRRK2, VNN2, ARPC1A, IRF6, FNBP1L, MCRIP2, CD69, RAB32, IL1B, P4HA2, HNF4G, CD68, ANXA3, LRRC1, HOPX, LIPA, H1-2, PSAP, MAFF, NOXO1, AREG, SH3BGRL2, NFE2L3, IL1RN, RCAN1, CD74, LAPTM4B, SERPINF2, FAM174B, TNFRSF12A, FGL2, IL1R2, SPATS2L, S100A5, CLDN4, THBS1, RBPMS, IRF7, INSIG1, TRIB1, STX19, CD96, LMNB1, EPHA2, GLO1, CLTB, ASL, TMCC3, CFB, PLAAT3, HMGA1, SCPEP1, PHGDH, PEPD, TFF1, EGR1, TAMALIN, MS4A8, RETN, CXADR, STYK1, EIF6, GMDS, SLC5A1, TMEM98, SLC2A1, ARAF, CXCL2, LYZ, TCIM, CDKN2D, AK2, CFI, TIFAB, TNFSF15, TNFRSF13B, CXCR6, RETSAT, NKX6-2, IL17RC, HMOX1, S100A16, APP, PECAM1, HK3, B4GALT1, SAA2, GCLM, CCDC34, AP1M2, UPP1, CBS, CSTB, BAIAP2L1, GPR183, PLTP, BATF3, C1QBP, CST6, TNFRSF9, CPM, AFDN, SERINC2, MSMO1, PLSCR2, RHOD, CCL4, SLC22A5, ERBB3, TLCD1, CTSS, RGCC, REXO2, DUSP2, GOLT1A, CTTN, NR1H3, ADAM10, RAB27A, CTSD, IL7R, S100A4, ITGB4, ADAM28, LGALS1, CEACAM1, GALNT3, CCN1, KCNK1, CCL8, PRSS8, GKN1, CST3, PHLDA1, FTL, SRGN, BCL2L14, STRBP, TNF, HOOK1, SPATS2, AMOTL2, S100A10, ACSS2, UQCRQ, KRT10, TUBB4B, SH3BGRL, LGALS4, FABP5, ITPK1, TXN, GKN2, DUSP1, RAP2A, MTTP, TMEM171, C1QB, TOMM5, TCF7L2, MFSD2A, FERMT1, STEAP2, NFKBIA, ASRGL1, BIN1, PSPH, PGA5, NAAA, IFNG, JUP, C5AR1, RARRES1, PTX3, ANKRD1, SMAGP, TAGLN2, CYCS, CD9, CRYAB, IFI6, AGPAT2, CAPG, CCL3, CLEC6A, TXNDC5, SHROOM3, MGST2, TKT, IL10, KRT19, SH3YL1, WFDC2, CLEC3B, ID3, AHSG, MANSC1, MKRN2OS, MLLT3, HTRA1, MT2A, STMN1, CA9, TNFRSF21, TNFRSF18, RASEF, FAM162A, EMILIN2, KNG1, NET1, LYPD6B, AGR2, CXCL5, GRN, CDH1, IFI30, ACP5, TMEM125, RHPN2, PRKAR2B, CYP2C18, ATP5MC1, DSTN, FCER1G, NPDC1, TST, SDS, CA2, CCL20, BASP1, CREB3L1, PLPP2, XDH, PGC, HDGF, TMEM61, CCN2, TXNDC17, ISG20, TMEM265, GZMA, CYSTM1, SERPINE1, IL2RA, BRI3, AK1, KLF4, IHH, SLC40A1, GALNT12, ASGR2, ID1, PRAG1, C1GALT1, CLDN18, GRTP1, P4HB, BOLA3, JCHAIN, PDLIM1, PPARG, SLC44A4, BTK, CCL5, NR2F2, TRIOBP, SLC6A14, GCHFR, APLP2, CTSW, LMNA, PARM1, PRF1, FRMD4B, VIL1, CD14, C1QC, CEBPD, GLIPR2, CCL2, FKBP4, TFF3, SERPING1, AIF1, CD84, GNG12, WARS1, CKMT1A, ITGA6, PLS1, TAGAP, FBLIM1, SNX10, DRAM1, GPRC5A, TYROBP, TGM2, RGL1, TNFAIP6, CLU, FAM241B, CYC1, SLC16A1, XCL2, NDUFS7, B3GNT3, ALDH1A1, AOAH, CAVIN3, FCGR3A, BAG3, LXN, PLBD1, RND1, JUNB, CD151, HTATIP2, LGALS9, KRT7, GPR84, CITED4, IGSF5, CLEC4E, NKG7, GHRL, ITPKA, BCL2A1, RFLNA, FAM13A, IFRD2, CXCL3, NDRG1, LIMA1, HSPB1, MTUS1, EXPH5, ERLN, PLP2, S100A9, ACTG1, OLFM4, GADD45A, GCNT3, CLCA1, S100A8, OSM, SDC1, TIMP2, CD3E, ANXA10, PLK2, ELF3, YBX3, TFPI2, RHBDL2, IL17A, TLR2, FAM234A, TNFRSF17, TMEM54, MCU, ERRFI1, TMEM45B, ISG15, TES, SMIM5, TUFT1, FOXA3, RHOC, CTSZ, S100A12, MALL, TFF2, METRNL, NPEPPS, KCTD14, TJP3, PARD6B, IFIT2, RAB11FIP1, SELENOP, LTB, TUBB3, EAF2, FA2H, BACE2, SELL, PLLP, SLC25A5, CBLC, TSPAN15, EHD4, GALNT7, PSAT1, PLEKHB1, RELL1, H1-4, HERPUD1, PCYT2, TSPAN6, PLA2G2A, ARHGAP5, EPS8, GLUL, CTSC, CD99, CALML4, VSIG1, ITGB6, F3, SIRPA, CXCL16, VPREB3, SGK2, RAP2B, PLD4, TAX1BP3, FILIP1L, DNASE2, TSPAN3, PERP, MUC1, SPDEF, TGFBI, APOE, DSG2, NOSTRIN, RGS1, RND3, ETHE1, YES1, ANXA4, FABP7, RASSF7, S100A14, MAPK13, CLIC1, HSPD1, LAMP1, CALHM6, CELA1, SOD2, GOLM1, PRDX5, CXCL17, CXCL9, CDC42EP1, FGFR3, PIGR, GRAMD1C, ICOS, TSPO, PRSS22, CXCL8, EPHX1, TPM1, BHLHE40, CKAP4, AVPI1, EMP1, PRR13, CSF3R, FOXA2, LGR4, IRAG2, NCF1, TM4SF1, CYBB, CTSB, CHEK1, CCND1, SLC67A1, KRT20, IER3, NEURL3, PDZK1IP1, PRR15, GPNMB, MAL2, CD8A, ATP5F1A

Column: Table_5.xlsx-CD8_T_cell-Gene_ID
Caption: Click here for additional data file
Genes (586): TLR2, S100A16, CENPK, MYBL2, MALL, IER2, NFKBIZ, CENPH, KNL1, TSPAN1, CYBB, KIF18A, CDC6, ZFP36, BRCA2, SH3YL1, TACC3, FKBP11, IL1R2, LGMN, CD24, ALDH2, RETN, PECAM1, DTYMK, NR1H3, CD3E, TAGLN2, SYNE2, PLAU, DLGAP5, C3, CLTB, CEBPD, KIF11, ETS2, MCM4, FILIP1L, H1-2, PGC, PTX3, PTPRF, KRT8, NUSAP1, ASRGL1, FA2H, TSPAN15, KIF22, ACP5, NCF1, DERL3, NT5C, UGCG, CXCL16, CXCL17, SMC4, PLAC8, CDKN2D, TAGAP, AGPAT2, XDH, NASP, SPTBN1, ALAS1, IL2RA, IDO1, ARHGAP5, BUB1, CTLA4, MTFR2, LDHB, UQCRQ, ATP6AP1, UHRF1, CAPN8, CKAP2, KDELR3, CD55, ITGB4, JUP, PKIB, BIRC5, BCL2L14, CD74, NKG7, SELL, CST3, AGR2, EPCAM, CREG1, S100A9, TCF7L2, CTNNA1, TAX1BP3, RGL1, SELENOM, SPTSSB, UBE2C, MAFF, VSIG2, TNFSF15, FABP5, TSPO, SH3BGRL2, HOPX, PSMB5, UBE2S, ITGA6, PRXL2A, FGL2, CCND1, NOSTRIN, CLCA1, MGST3, CDH1, MZB1, JUNB, CDC20, RGS1, CKMT1A, FBXO5, CTSC, SGK1, GKN2, PEPD, FABP7, ATP1B1, VPREB1, NFE2L3, CDCA3, CKB, CRIP1, SPC25, GAMT, MDH1, MSH6, S100A8, GADD45G, TPX2, CKAP2L, ASGR2, LRRC1, IL1RN, NFE2L2, FTH1, PDZK1IP1, CHI3L1, TMEM54, SYTL2, NUF2, TSPAN3, SLC44A4, JCHAIN, CSTB, F11R, S100A12, CLEC4E, AHSG, SHROOM3, TXNIP, ECT2, APOE, ESCO2, CXADR, CD8A, EVPL, TNFRSF18, HMMR, TGFBI, CCDC34, TFF3, AKR1C4, CLDN4, TNFAIP6, ISG20, CLDN18, ETHE1, TNFRSF21, CFB, IGFBP3, HES1, SERINC2, CTSZ, TMPRSS2, IL4I1, PBK, DSTN, BASP1, FCGR3A, GADD45A, FBL, CITED4, RFC3, CYSTM1, NDC80, KLF5, FABP3, PLLP, AFDN, THBS1, MID1IP1, RAB32, MLPH, CD4, FOXA2, HMGB1, FHL2, LAMP1, MACC1, IFNG, RARRES1, SLC40A1, ANXA1, ZNFX1, ARHGEF39, CENPF, MUC1, DUSP1, IL17A, WFDC2, PLTP, TNFRSF4, ITGB6, ACTG1, CDK1, HMGA1, KIF2C, RND3, UPP1, VCL, TNIP3, TYMS, LGALS4, KNG1, HJURP, KCTD14, TRIP13, KIF23, IRF7, PGA5, KLF10, C5AR1, HS3ST1, SPATS2L, NDRG1, CD9, GLUL, CFD, C1GALT1, AURKB, JUN, ID3, CREB3L1, IL17RC, CCL8, CENPP, CELA1, GPNMB, CTSB, S100A5, PYCARD, CENPE, LRRK2, LAMB3, TCIM, TNFRSF9, CXCR6, PCNA, NLRP3, GHRL, ANXA3, SELENOP, ITPKC, MCM10, CD2AP, KPNA2, ASPM, AURKA, CDKN1A, FOXA3, IDI1, CGN, MIS18BP1, FLNB, TNS4, CTSS, EZR, CENPN, CENPS, KNSTRN, SH3BGRL, SMC2, SMAGP, PRR13, ID1, ZBTB7C, DNAJC9, LMO7, TCF19, CENPL, MXD3, TJP3, IKZF2, IQGAP2, LGALS3, CLEC6A, ATF3, ANXA2, ADAM10, ELOVL6, HERPUD1, FMN1, RNASE4, SAA2, MARCKSL1, CEACAM1, BPI, BLVRB, CIST1, SGO1, LIMA1, TIFAB, PLAUR, CXCL2, GKN1, CDKN1C, KRT7, RHPN2, IL7R, APLP2, KRT18, IGSF5, SCPEP1, H2AZ1, F3, MYO6, PLK1, PERP, SERPINH1, MKI67, COXFA4, SPATS2, IFIT3, PLBD1, CDCA2, TCIRG1, CTSD, PTAFR, MGST2, CEP55, SQOR, TGM2, CTSW, KRT19, SFTA2, ADAM28, SERPINE1, NFAM1, IDH1, KRTCAP3, TXNDC5, CD68, S100A2, LRRC25, PRDX5, VNN2, TNFRSF25, TUBA1B, B4GALT1, TNF, CCL20, NFKBIA, MAL2, RRM2, KIF21A, PLK2, TSC22D1, MX2, CCND2, SH2D1A, IFI30, CA2, BUB1B, EHF, CTSL, CCNB2, BZW2, HDGF, BCAS1, P4HB, MCRIP2, NAAA, PIGR, GCNT3, DRAM1, CLEC4A, PTTG1, FAM234A, LMNB1, C1QB, CST6, NCAPD3, IRF1, LMNA, IL1B, CYCS, TFPI2, CSF1R, CCL4, CTSH, CD96, BATF3, APP, RAP2A, PLA2G2A, CLU, PLA2G7, ANXA10, CD83, TMEM45B, GSTA2, AHNAK, LIPA, CFI, PIM3, RASEF, CKAP4, EHD4, RAB11FIP1, DSP, GPR84, KLF3, CAPG, PLSCR2, TFF2, ANKRD1, GPRC5A, PDLIM1, BRCA1, FAM174B, STX19, TRIB1, RARRES2, MND1, SEC11C, PLAAT3, AREG, HBEGF, SNX10, MEFV, NPC2, SAMD9, CD52, TK1, VPREB3, CKS2, CCNB3, FOSB, IFIT2, EXPH5, PSAP, UBALD2, SOD2, ERRFI1, PPARG, IER3, H1-4, BRI3, IL1A, ASF1B, LAG3, GATM, VSIG1, TSTD1, EGR1, STARD10, ISG15, LYZ, C1QA, DCTPP1, CDCA8, MAL, RAB25, MARCKS, CTTN, CAPN5, TPM4, DNASE2, EPHA2, PHLDA1, ERLN, SPINT2, MCM5, TTK, SIRPA, S100A4, CD14, RFLNA, HTRA1, HMOX1, CXCL8, KLF4, RACGAP1, GMNN, ARHGAP21, FCER1G, MS4A8, LAP3, CA9, CCNA2, SOX4, SGK2, PCLAF, CXCL10, PRC1, GSN, C1QC, TOP2A, PRSS23, AIF1, S100A14, SDS, RIOK3, TNFRSF12A, DUSP6, BCL2L15, MX1, HMGB2, SPC24, ICAM1, PLPP2, KIF20B, TMCC3, PA2G4, RANBP1, CLSPN, ICOS, MCM3, FTL, GZMA, ELF3, IFIT1, TFF1, CSF1, HEBP2, DBF4, EPS8, CCL2, GRN, KIF15, PLEK, DUT, ANXA4, OSM, SPP1, ALDH1A1, KLF6, HSPB1, CCNB1, TUBB4B, SGO2, GNLY, NUPR1, STMN1, TMPO, BAIAP2L1, MANSC1, CFP, PARPBP, CENPW, CXCL3, KIF4A, PLS1, KIFC1, NCAPG, RCAN1, TIMP2, PRR15L, H2AC11, RNF144B, CXCL9, TINAGL1, FOS, SDC4, TYROBP, LGR4

Column: Table_5.xlsx-CD4_T_cell-Gene_ID
Caption: Click here for additional data file
Genes (506): S100A5, DSTN, IL1B, IL1R2, PRXL2A, RIOK3, CLDN4, HSPA1A, CST6, SPATS2L, CTTN, LRRC25, SLC44A4, PGC, CD24, GCHFR, SMAGP, MSMO1, IER3, EHF, CREG1, FMN1, CSF1R, CFI, MARCKS, RFLNA, IL22, ANXA10, EDN1, UQCRQ, CXCL10, SPP1, APLP2, TNFRSF9, LBH, LMNA, FKBP11, SERINC2, PLAUR, BCAS1, COX7A2, NFE2L2, MEFV, CXCR4, FTH1, AIF1, ELOVL6, MS4A8, MGST1, MALL, ERRFI1, AFDN, AHSG, MLPH, EPCAM, KIF21A, CKB, PRR13, TSPO, TNFAIP6, CDH17, IKZF2, LAMP1, SNX10, TJP3, DERL3, PRDX5, FOXA2, LSR, CTSD, FCGR3A, PLEK, MT2A, FABP3, PDZK1IP1, CTLA4, MYC, BRCA2, MAL, UPP1, F3, BLVRB, RAB11FIP1, CLEC3B, MGST2, CAPN2, CFB, GLUL, ATP1B1, AREG, BZW2, CD52, CCL2, IRF7, MPZL2, TNFRSF25, MARCKSL1, IL4I1, CD55, DUSP6, CYSTM1, FERMT1, PECAM1, CXCL17, BAIAP2L1, CTSS, PLSCR2, CXCL16, TNS4, FA2H, IL1RN, APOE, MID1IP1, KRT7, KRT8, CTSZ, EVPL, VPREB1, MCRIP2, SPTSSB, CYCS, F11R, RND3, CLEC6A, CCL8, JUN, ANXA1, VNN2, GSTA2, TSC22D1, LTB, CD68, SERPINH1, ANXA2, SYNE2, NCF4, ASGR2, SCPEP1, FHL2, IL7R, KNG1, AK2, TGFBI, KLF4, S100A14, LIMA1, TMCC3, PRSS23, ASRGL1, HMOX1, MX2, VCL, JUNB, PDLIM1, LGALS4, NLRP3, TAGLN2, GCLM, FILIP1L, CLTB, TMEM54, RARRES2, S100A9, CA9, FAM174B, BCL2L15, TUBA1B, BHLHE40, NFKBIA, BCL2L14, IL1A, CSTB, SH3BGRL, GPR84, KRTCAP3, CAPG, CXCL9, CYBB, MANSC1, JUP, RHOC, CSF3R, PLTP, EGR1, STARD10, EHD4, METRNL, MGST3, SIRPA, RNF144B, SFTA2, TOP2A, ETS2, NET1, CITED4, ITPKC, SLC20A1, C5AR1, WFDC2, MYO6, APP, TCIM, THBS1, EPS8, MUC1, GHRL, CD14, HMGA1, TXNDC17, CEBPD, FGL2, CD9, B4GALT1, SELENOM, EIF4EBP1, PCLAF, TES, ASL, ICAM1, XDH, FCER1G, TLR2, CLEC4E, SAMD9, ATP6AP1, PTPRF, DTX1, CTSL, CCL4, CLCA1, ANXA4, GPRC5A, CSF1, ACP5, TXNIP, H2AZ1, ALDH1A1, AGR2, FLNB, ITGA6, HDGF, IQGAP2, SLC40A1, PLS1, CXADR, RNASE4, TGM2, AKR1C4, SEC11C, ALAS1, PIGR, TXNDC5, VSIG2, GPNMB, GMDS, SDC4, ICOS, HMGB1, ISG15, TNFRSF18, CLIC1, UBE2C, RHOD, TFPI2, CTSW, FABP7, TFF2, CXCL2, PLAU, FAM234A, GZMA, TSPAN1, KCTD14, CD69, SPINT2, CLEC4A, LIPA, DNASE2, IFI30, KRT18, TSPAN3, MDH1, CAPN5, AGPAT2, BOLA3, ID1, PPARG, PLGRKT, EMP3, CKMT1A, CD4, XCL2, BASP1, CD83, SPATS2, TIFAB, CAPN8, PTX3, TUBB4B, IL2RA, SH3BGRL2, SGK2, GOLM1, SGK1, FTL, HBEGF, TPM4, SH3YL1, PRR15L, CCL3, GKN1, HS3ST1, CPD, HEBP2, CFD, CTSC, SDS, CFP, PGA5, ZBTB7C, CXCL8, CD40LG, ACTG1, S100A12, LAP3, SLC25A5, NUPR1, SRGN, SQOR, PSAP, NDRG1, EPHA2, TSPAN15, DUSP2, NPEPPS, CGN, GRN, C1QC, OSM, GKN2, RETN, LGALS3, C1QB, IDH1, CA2, SOD2, RASEF, NPC2, TYROBP, TCIRG1, MX1, CELA1, STX19, LRRC1, TFF1, BIN1, GALNT3, TIMP2, ELF3, S100A2, ARHGAP5, FDPS, ZFP36, BATF3, C3, CDH1, MISP, STRBP, RAP2B, SERPINE1, RGS1, CKAP4, PLAC8, VPREB3, LGR4, BRI3, LGMN, FABP5, GADD45A, REXO2, HTRA1, ISG20, KRT19, CLU, PLAAT3, NFAM1, IGFBP3, CYP51A1, GAMT, WARS1, SQLE, NAAA, TNFSF15, CTNNA1, KLF5, PLPP2, S100A16, AHNAK, PYCARD, JCHAIN, RHEX, PLA2G2A, CD2AP, SLC1A5, TMPRSS2, HERPUD1, TKT, SMC2, NOSTRIN, ATP5F1A, RAB32, LYZ, SH2D1A, CIST1, GSN, NR1H3, KDELR3, ANKRD1, DRAM1, ANXA3, PEPD, RCAN1, RARRES1, TMEM45B, CD74, HSPB1, GCNT3, CHI3L1, S100A4, GPR183, CCND2, TNFRSF21, PHLDA1, ITGB4, NCF1, PLLP, FAM13A, TFF3, LMO7, S100A8, SHROOM3, PSMB5, IGSF5, TXN, ARHGAP21, EXPH5, TRIB1, CLDN18, TCF7L2, HES1, CYC1, IL17RC, PKIB, CTSB, DUSP1, ATF3, RAB27A, MAL2, C1QA, TINAGL1, PLBD1, RAB25, SAA2, CENPE, CRIP1, ERLN, VSIG1, ITGB6, TAX1BP3, SYTL2, ADAM28, LAMB3, ADAM10, ETHE1, IFIT1, P4HB, IFIT2, CENPF, MZB1, ALDH2, SELENOP, CTSH, ID3, IDO1, TNFRSF4, FOXA1, IL17A, LAG3, CCND1, CST3, TNFRSF12A, DSP, BPI, IFIT3, HOPX, C2CD4B, TPM1, PERP, CD3E, ZNFX1, MACC1, CXCL3, KCNK1, ATP5MC1, CCL5, TCF7

Column: Table_5.xlsx-Macrophage-Gene_ID
Caption: Click here for additional data file
Genes (541): RGL1, CKS2, AIF1, NAAA, CLTB, CD40, TCIM, ANXA1, HSPA1A, SAMD9, LAMP1, LIMA1, CENPF, DNASE2, GPR183, CRIP1, PPARG, SELENOP, PLAC8, TNF, BCL2L14, CTSS, SPTSSB, MLPH, EGR1, F11R, SOD2, PRSS23, KRT19, PLS1, IL7R, BLVRB, CAPN5, TGFBI, SH3YL1, HMGCS1, FMN1, PLBD1, KIF21A, CCL5, LMNB1, ANXA3, CFP, ETHE1, CDC42EP2, P4HB, ITGB6, MRC1, TNFSF13B, SPP1, ZNFX1, LGALS3, BASP1, CEBPD, C2CD4B, CAPG, TFEC, TFRC, CLEC10A, LGMN, HVCN1, CDKN2D, EXPH5, GKN2, ARAF, CLEC4A, CSTB, FBL, KRTCAP3, RHPN2, RAB11FIP1, CSF1R, CELA1, MGST2, CLIC1, LGALS4, TBXAS1, UBALD2, TFF2, FABP5, PLA2G7, SERPINE1, NAPSA, F3, SLC40A1, TUBB4B, TNFAIP6, TNFRSF12A, PRXL2A, RCAN1, RGS1, CTSW, CD24, CAPN8, KNG1, MAL2, S100A2, FTH1, RAB27A, CDH17, AHNAK, CTSH, SPTBN1, VNN2, PHGDH, ATP1B1, BHLHE41, SLC20A1, RIOK3, TNFRSF4, MISP, ACTG1, KLF4, CREB3L1, APOE, CREG1, SH3BGRL2, EZR, CXCL11, ITGA6, NFKBIA, ABCA6, IER3, CST3, LBH, SPATS2, FABP3, PLAAT3, LYZ, PHLDA1, BCL2A1, FLNB, IFNG, HMGB1, TSPAN1, IRF7, MYC, TES, TRIB1, ADA, CDH1, FCGR2B, CAPN2, STOM, MAL, RARRES2, SRD5A1, ASGR2, NKG7, PDCD1LG2, ANXA10, SGK2, TMCC3, PRAG1, TFF1, EBI3, NPEPPS, HTRA1, TSTD1, CTLA4, SPC24, LMO7, ERRFI1, DAAM1, CTSB, RHOC, ELOVL6, HMOX1, SYTL2, ATP6AP1, CITED4, ARHGAP21, HMGB2, H1-4, NET1, FCGR1A, MX2, CCL2, CLDN4, IFIT2, DRAM1, TAGLN2, SDC3, IL1R2, TPM4, CALHM6, MPZL2, TNFRSF13B, MCRIP2, CXCL10, CTSZ, HEBP1, ID3, ST6GALNAC2, KRT7, CSF3R, LRRC1, FAM174B, GPR84, AREG, CXCL17, VSIG1, DAB2, MALL, NCF4, STRBP, TPX2, CD7, STX19, TSPAN3, GHRL, NLRP3, CXCR6, CPD, LDHA, SGK1, CST6, ITGB4, CLEC6A, RGS10, AHSG, CLEC4E, BRI3, IL1RN, PCNA, KRT18, ICOS, TIMP2, CA9, CD86, MCM4, PRDX5, GSTM3, IFI6, MUC1, VPREB1, S100A13, TAGAP, BHLHE40, C1QA, MT2A, TSPAN15, TKT, MCOLN3, CLDN18, ELF3, BCAS1, TFPI2, EHF, CCL4, PKIB, RAB25, KYNU, CTTN, MARCKSL1, S100A10, TXNDC5, CXCL5, SLC44A4, CYSTM1, BAIAP2L1, TLR2, PAWR, AKR1C4, PLA2R1, KCTD14, SMC2, CLEC4D, SQLE, ALDH2, PDLIM1, HES1, SAA2, GK, BZW2, FA2H, IER5L, CLCA1, PSAP, ZBTB7C, SYNE2, RAB32, MYO6, SLAMF8, PGC, CTNNA1, STXBP1, PCLAF, PGA5, CFD, SCPEP1, NOSTRIN, ISG15, LIPA, RETN, CD9, FABP7, S100A4, C1GALT1, PEPD, PRR15L, NR1H3, LPCAT3, ATP5MC1, IL1B, TFF3, IDH2, SLAMF7, NFAM1, CIST1, ARPC1A, SQOR, HMGA1, APP, TSC22D1, CLDN1, DUT, CYP51A1, TCIRG1, ICAM1, DERL3, SERINC2, EPHA2, LTB, CARD9, BTK, VCL, BPI, TXN, CCDC88A, C1QB, SDR16C5, SLC25A5, CD83, MMP14, DUSP6, FKBP11, GADD45A, CSF2RB, IRF1, CXCL9, EMILIN2, CXCL3, TNFRSF18, FHL2, TUBB6, CXADR, LGR4, BATF3, KRT8, SMC4, CD69, ZC3H12C, GPRC5A, IDH1, RFLNA, JUN, GKN1, IL1A, PIM3, GNB4, CA2, GZMA, LAG3, AGR2, MACC1, CCL3, PIGR, SH3BGRL, JUNB, TMEM45B, TOP2A, KCNK1, GMDS, UBE2C, TINAGL1, TESC, TNS4, CCN1, PDZK1IP1, IL17A, TSC22D2, SERPINH1, SPATS2L, MZB1, IDI1, FAM162A, RAP2A, PLLP, H1-2, PYCARD, CTSL, DUSP2, ID1, CD3E, FGL2, GPNMB, RARRES1, RHOD, PLTP, ITPKC, SOX4, PTX3, S100A12, VIM, LGALS1, FCER1G, IER2, PLGRKT, S100A8, FOXA2, GALNT3, SFTA2, AFDN, CKMT1A, NFE2L2, SIRPA, CHI3L1, TNFRSF9, SCIMP, EPCAM, EID2, S100A16, LAMB3, CD68, ALAS1, CD180, HS3ST1, IL17RC, RASEF, IL18, SMAGP, ERLN, ANKRD1, PLAU, METRNL, PECAM1, AOAH, PTPRF, CXCL8, FTL, STMN1, HOPX, ADAM28, FDPS, VSIG2, CXCR4, JCHAIN, RNF144B, TMEM54, CCL8, XDH, CLEC5A, SHROOM3, TXNIP, IFI30, NFKBIZ, SPINT2, CXCL2, TM4SF1, S100A5, CD84, JUP, TMPRSS2, CFI, GPBAR1, CXCL16, TNFSF15, SDC4, TYROBP, FILIP1L, ARL11, MS4A8, GRN, PLIN2, MSMO1, BIN1, TJP3, CTSC, TSPAN4, ALDH3B1, SNX10, LY75, TNIP3, CLEC3B, RNASE4, FAM234A, FCGR3A, GALNT12, PRR13, IGSF5, PERP, DSTN, CYBB, KLF5, WFDC2, KLF6, CD99, STARD10, IL4I1, AGPAT2, HDGF, IGFBP3, NUPR1, IL10, ACP5, S100A9, ASRGL1, LRRC25, MGST1, HK3, NPC2, GSN, CD14, XCL2, ALDH1A1, MSR1, CCN2, CD74, CD52, ANXA2, CLIC2, CXXC5, CTSD, DSP, CD2AP, IDO1, VPREB3, S100A14, GCNT3, AXL, C1QC, CGN, LSR, SCIN, SRGN, MPEG1, GSTA2, EVPL, PLA2G2A, HEBP2

Column: Table_5.xlsx-Pre-B_cell-Gene_ID
Caption: Click here for additional data file
Genes (560): DSP, ITPKC, S100A4, TNFRSF21, CAPN8, CFB, F11R, HTRA1, FOXA1, AFDN, IDH1, CCL5, PEPD, CEACAM1, ANXA2, TCF7L2, MZB1, CELA1, PLPP2, TNFRSF17, OSM, HEBP2, CTSS, PGA5, ITGB6, CFI, IL2RA, SDS, ANXA1, CTSD, GKN1, LAG3, ICOS, TFPI2, C1GALT1, THBS1, PLAAT3, CA2, HMOX1, PLGRKT, RAB32, RNF144B, CYSTM1, UGCG, S100A13, TNIP3, CD9, MLPH, PLIN2, MISP, ADA, LAP3, ARHGAP18, PLA2G2A, BCL2A1, CCL4, TSPAN1, CSF3R, ELOVL6, TMEM54, PSMB5, ANXA4, FAM234A, CTSW, ICAM1, CDKN2D, NLRP3, DSTN, ANXA10, MGST1, CCL8, GHRL, CGN, AOAH, CFP, EHD4, SLC44A4, CD79B, CTSC, TCIRG1, SPINT2, PTGR1, PLEK, TSPAN15, CLTB, RGL1, CKB, IL17A, NUPR1, CDKN1A, PRSS23, IER3, CREB3L1, LGALS1, NR4A1, AQP3, CD99, DAAM1, TGM2, RCAN1, FAM162A, AGPAT2, PLSCR2, ASGR2, LGALS9, AREG, NCF1, ATP1B1, RGS1, TNF, KRTCAP3, MAL2, GALNT3, FABP7, CLEC4E, CD3E, GALNT7, VSIG2, ALDH1A1, SGK1, UBALD2, MX2, PTPRF, FA2H, GCNT3, CD7, ATF3, FGL2, KLF4, IFIT1, SAA2, CSTB, FKBP11, SOX4, KIF21A, S100A5, MARCKS, TGFBI, BAIAP2L1, LIMA1, GSTA2, IFI6, ELF3, GPRC5A, KRT19, SLC40A1, PHLDA1, RASEF, TSPAN3, EVPL, CDH1, B4GALT1, PKIB, CTLA4, HMGA1, IRF7, ZNFX1, STX19, CAMK2D, CITED4, PLTP, GCLM, APOE, CCND1, RAB25, GPNMB, CKMT1A, EDN1, FABP5, RFLNA, PTX3, C3, CD24, PLLP, RAP2B, FOXA3, PDLIM1, TAGLN2, FTH1, IQGAP2, KLF3, GALNT12, MYO6, GKN2, LAMP1, HERPUD1, IL4I1, SELENOP, LYZ, BRI3, KNG1, CLEC4A, UPP1, TESC, LGMN, BHLHE40, TMPRSS2, CYC1, SPTSSB, NOSTRIN, PYCARD, TFF1, TNS4, CXCR6, RHPN2, LMO7, SCPEP1, EMP3, SPATS2, ANKRD1, SH3YL1, ARPC1A, AIF1, SH3BGRL2, CIST1, DUSP1, C1QA, HES1, ISG15, BPI, LTB, TNFRSF4, KCNK1, CCL2, CLU, MGST2, S100A9, KCTD14, CLCA1, CD55, F3, VPREB1, CST6, JUNB, EHF, EPHA2, CXCL9, ANXA3, MANSC1, VIM, CLDN4, WFDC2, FHL2, IRF1, CD84, KLF6, SPATS2L, IDO1, MX1, TXN, CAPN5, IL1B, NET1, ALDH2, RAP2A, IL1RN, RARRES1, LBH, FAM13A, VCL, AGR2, ZBTB7C, FAM174B, CD86, ATP5F1A, NPEPPS, LMNA, SLC25A5, SDR16C5, TENT5A, GPR84, PERP, C1QC, ASRGL1, ALAS1, TSTD1, BCL2L14, MACC1, NFAM1, CXCL10, TAMALIN, SH3BGRL, ID1, CTSH, CTSZ, TLR2, RNASE4, MS4A8, VSIG1, LRRC1, KHNYN, EXPH5, PLBD1, LGALS4, DRAM1, SPP1, TNFAIP6, NFKBIA, SDC4, ATP8B1, LRRC25, NDRG1, CCL3, GRN, ATP6AP1, BZW2, MGST3, IL17RC, ITGA6, PIGR, AKR1C4, RAB11FIP1, NAAA, ERLN, C2CD4B, PLA2G7, CD74, TBC1D4, CSF1, C5AR1, CTSL, BATF3, AK2, CREG1, HSPA1A, IFI30, PECAM1, STARD10, MID1IP1, CFD, SEC11C, TIMP2, LDHB, ADAM10, GADD45A, APP, FMN1, LGR4, IL1A, CD52, EPCAM, FLNB, TRIB1, GRAMD1C, LAMB3, TXNDC5, PRXL2A, SHROOM3, FILIP1L, CXADR, COX7A2, TUBB4B, GCHFR, TXNIP, SLC2A1, MT2A, CXCL17, TMEM45B, PIM3, CD8A, BLVRB, BCAS1, XCL2, MPZL2, CYBB, XDH, CHP1, CKAP4, CLIC1, MEF2C, MUC1, WARS1, EAF2, TIFAB, GZMA, ACP5, ERRFI1, CAPN2, PRDX5, TM4SF1, IFNG, PLAUR, CTTN, PSAP, CCL20, CA9, TSC22D2, HS3ST1, TMCC3, UQCRQ, ARHGAP5, HSPB1, NCF4, HOPX, CLEC6A, RARRES2, BASP1, GAN, S100A2, EPS8, CTSB, ZFP36, SYTL2, PLAU, TSPO, CD68, VNN2, ID3, EIF6, IER2, CXCL16, SRGN, SELL, IGSF5, KLF5, SPTBN1, TJP3, MDH1, IL1R2, LDHA, KRT8, S100A16, SFTA2, CDH17, NUF2, IGFBP3, FABP3, ARAF, IL10, BTK, CXCL8, TYROBP, MAL, TSC22D1, RGS10, C1QB, KRT7, PSPH, GLIPR2, DUSP2, SQLE, CAPG, PARM1, FTL, CD2AP, TNFSF15, TNFRSF12A, BAG2, TCF4, CPD, MAGI3, EZR, TXNDC17, RND3, S100A10, ACTG1, SIRPA, MALL, EGR1, CCN1, JUP, MCRIP2, PLS1, PDZK1IP1, SERPINH1, GAMT, RIOK3, CASP6, S100A8, NPC2, RAB27A, AHNAK, PGC, BIN1, CCR10, CHI3L1, TAX1BP3, ADAM28, ETS2, CXCL2, RHOD, CD83, FDPS, MAFG, NR1H3, HBEGF, NFKBIZ, MARCKSL1, PLK2, CXCL3, PRR15L, JCHAIN, TKT, IFIT3, TPM4, PRR13, ITGB4, CEBPD, SNX10, PPARG, TFF3, KRT18, ETHE1, SYNE2, CTNNA1, HMGCS1, FCGR3A, CSF1R, SOD2, S100A14, SERPINE1, KLF10, S100A12, NKG7, FCER1G, CLDN18, NFE2L2, MAFF, CST3, IFIT2, GOLM1, UBE2S, RGCC, IL7R, APLP2, SLC20A1, ARHGAP21, TCIM, DERL3, SERINC2, LGALS3, SAMD9, RHOC, TNFRSF13B, VPREB3, TNFRSF9, LIPA, UBE2C, GSN, PCLAF, SGK2, DUSP6, TES, POU2AF1, FOXA2, MEFV, PLAC8, CD14, RETN, TFF2, TNFRSF18, DNASE2, TINAGL1, GLUL, HSPD1, ITPK1, STRBP, SMAGP, AHSG, SQOR

Column: Table_5.xlsx-Mucous-Gene_ID
Caption: Click here for additional data file
Genes (506): TMEM45B, JUNB, CXCL8, EHD4, TYROBP, NHSL1, PA2G4, KRT8, MIS18BP1, RELL1, AHNAK, ZNF667, CTLA4, PRAG1, BASP1, NCF1, EHF, PLAUR, NFAM1, CCL3, CDH17, ITGB6, NET1, PHLDB2, MUC1, SPATS2L, BRCA2, CREG1, TUBA1B, ATP5MC1, RETSAT, NPEPPS, AIF1, NCF4, IRF7, CD74, SLC4A2, LDHA, CAPN5, CBLC, ELF3, WARS1, MYO10, TGM2, SRGN, PEPD, IL4I1, MAFG, COL27A1, ZFP36, GPR84, RASEF, IQGAP2, ICAM1, CDC42EP1, COXFA4, PTGR1, STRBP, CXCL9, FBL, RHOD, SLC12A2, CFAP45, H2AZ1, MGST1, EXPH5, HSPA1A, KLF5, CTSZ, TJP3, CXCR6, GALNT12, BNIP5, LGALS9, MYZAP, KRT19, ATF3, PCLAF, SCPEP1, TSPAN1, TNFRSF18, CCL8, ZBTB7C, MAL2, HMOX1, B3GNT3, LIMA1, FTL, WEE1, TES, MZB1, VSIG1, MACC1, LAG3, IL17RC, DSP, IL2RA, VPREB3, CD86, LRRC8A, APP, CXCL2, CD24, FMN1, NUPR1, ISG20, CCL5, GCNT3, CFB, HBEGF, UQCRQ, EPS8L1, IL7R, RNASE4, HMGB1, CSF3R, ASL, IER5L, SHROOM3, SOX4, TMCC3, TMEM54, BAIAP2L1, HMGA1, PRXL2A, IFIT2, GOLM1, RGS1, EPHX1, CTSD, FOSB, MT2A, CYBB, CLEC4E, PECAM1, VIM, MUC20, CD7, TMPRSS2, IFI30, BCL2L14, SLC20A1, TLR2, EPHA2, AFDN, GADD45G, LDHB, APLP2, SLC5A5, CD69, TSPAN15, CPD, S100A4, KLF4, SPTSSB, EMP1, APOBEC1, IL17A, ITPK1, CST3, CEACAM1, SLC44A4, CD9, MPZL2, MEFV, SGK2, BTG2, ITGA3, ANXA10, CLIC1, CRIP1, TMPRSS4, RAP2A, CLEC6A, ERRFI1, RGCC, CXCL16, XCL2, EIF6, TSC22D2, PSAP, CTSH, CXCL10, NECTIN3, F11R, TAGAP, H1-4, SGO2, YES1, SAA2, THBS1, NFE2L3, F3, CIST1, ITPKC, ASGR2, CD14, CXCL17, MAGI3, SLC5A1, EZR, CTSC, PTPRF, FAM234A, FERMT1, CD83, SYNE2, SELL, GPR183, MDH1, KRT7, PLPP2, EMP3, HTRA1, CAPN8, NKG7, LAMP1, RFLNA, INSIG1, DAAM1, ACP5, CCND2, LSR, ADAM28, SH3BGRL, CST6, SMAD1, PYCARD, MX2, TJP2, S100A2, STX19, PIGR, BACE2, FKBP11, ARAF, FRMD4B, OSM, BICDL2, RCAN1, ARHGAP5, S100A8, GLIPR2, GRAMD1C, CDC42EP5, FA2H, EPCAM, RGS10, LGMN, STYK1, CD84, TNFAIP6, HOOK1, GALNT7, PPARG, FBLIM1, C1QA, EPS8, PAWR, CTSW, MUC13, KCNK1, SLC22A5, MAFF, RND3, ZNFX1, NOSTRIN, RND1, DUSP10, LIPA, VCL, MID1IP1, TXNIP, CXCR4, IL10, GALNT5, CSTB, TNFSF15, COL18A1, CEBPD, JCHAIN, DNASE2, SDC4, AMOTL2, C1GALT1, UPP1, MYO6, TSC22D1, BMP2, PRR13, GAN, GPRC5A, AREG, SAMD9, TCIM, MISP, ITGA6, GHRL, SELENOP, IGFBP3, PLTP, NFKBIZ, FOXA1, CCN2, CD3E, COX7A2, FGFR3, BCL2A1, DSG2, CD68, RNF144B, SH3BGRL2, IL1RN, SNX10, LGALS3, SLC40A1, SIRPA, SPP1, LYZ, SEC11C, JUN, CFD, IL1A, FNBP1L, KRT18, FOXA2, SCD, FCGR3A, SPTBN1, STMN1, HOPX, LDLR, PLAC8, ENDOD1, CCL4, GADD45A, METRNL, DERL3, TNS4, LAMB3, HES1, CXADR, CLDN7, C1QB, CTTN, ADAM10, MTTP, CLEC4A, ERBB3, FILIP1L, CDH1, PHLDA1, KLF3, PARD6B, CAPG, ERO1A, NEURL3, TXN, SQLE, GIPC2, ANKRD1, RETN, KLF6, TCF7L2, TNFRSF9, PRKAR2B, ANKS4B, NOXO1, KCNK5, CTNNA1, RHPN2, RIOK3, ADA, TMEM171, BIN1, DUT, CD2AP, LMO7, PLK2, FCER1G, C1QC, IFNG, CTSB, EPN2, IL1R2, SOD2, CLTB, RAB27A, S100A13, CCN1, RAP2B, TPM4, SERINC2, HS3ST1, DUSP1, ANXA2, ESRP1, CGN, ALAS1, KCTD14, GZMA, LRRC1, TCIRG1, LMNA, S100A10, CHI3L1, NPC2, S100A12, CSF1, CREB3L1, C1QBP, TCAF2, ATP5F1A, BCAS1, PGA5, RANBP1, BATF3, GKN2, ATP8B1, RARRES2, HNF4G, PGC, FTH1, SLC6A14, TXNDC5, SPINT2, UBE2S, CENPF, MAB21L4, VSIG2, PLS1, IFIT3, VPREB1, PTX3, FLNB, KNG1, ITGB4, HMGB2, RAB11FIP1, ENC1, S100A9, CD52, TINAGL1, MLPH, LTB, LMNB1, CCL2, SLC2A1, IGSF5, B4GALT1, KIF21A, FBXO32, MAL, CD99, FAM13A, TAMALIN, EGR1, IDO1, PLEK, FABP7, DUSP2, ARHGAP29, NAAA, TNFRSF12A, TENT5A, FER1L6, MS4A8, VNN2, PLAU, IL1B, CTSS, ASRGL1, GALNT3, EVPL, TNFRSF21, ARHGAP21, TSPO, PSMB5, MX1, CLCA1, SYTL2, SPATS2, NFKBIA, ELOVL6, GRN, GLUL, TUFT1, KHNYN, LAMA3, GKN1, TRIB1, UGCG, CLDN18, CFP, MFSD2A, LGR4, CLDN4, MARCKSL1, CLEC3B, JUP, NDRG1, IRF1, NLRP3, H1-2, KRT80, CAPN2

Column: Table_5.xlsx-Neutrophil-Gene_ID
Caption: Click here for additional data file
Genes (493): RETN, SLC25A4, H2AZ1, CCL8, EHD4, C1QBP, CASP6, TSPAN1, IL17A, LAG3, GALNT7, METRNL, NFKBIZ, SLC16A1, DRAM1, BOLA3, SELENOP, SLC40A1, PLIN2, PLAU, KNG1, CXCR6, TFPI2, JUN, ICAM1, CD14, PLA2G2A, ACTG1, IER2, YBX3, ADAM28, CCL20, DUSP1, TAGLN2, TGM2, PLAUR, HOPX, ELOVL6, CTSC, TSC22D1, PRKAR2B, APP, VNN2, CKMT1A, PYCARD, NUPR1, TNS4, TNFRSF18, SPATS2, ISG20, CELA1, CCL5, TOMM5, BIN1, FCGR3A, VPREB3, MID1IP1, BCAS1, CD151, S100A14, TREM1, TESC, TMEM229B, CXCL2, CD55, UBE2S, IL2RA, TOP2A, ALAS1, RNASE4, MGST2, LGALS3, SEC11C, S100A10, AIF1, PTX3, HEBP2, LMNA, TNFSF13B, UPP1, TNIP3, PRXL2A, LGALS9, TGFBI, IFIT3, EIF6, SELL, PA2G4, THBS1, RHOD, LBH, ISG15, HMGCS1, PLK2, NCF4, FABP3, IL17RC, RGS18, VPREB1, MDH1, DUSP6, VSIG2, SQLE, AHNAK, ID1, TIMM8A, MEFV, LIMA1, ITPKC, ETHE1, SERPINH1, NFAM1, HSPH1, PLPP2, IER5L, ACP5, NR4A1, GKN1, ARAF, ARHGAP18, BCL2L14, TSPO, HDGF, HMGB2, SCPEP1, UGCG, FABP7, GAMT, SMC2, IL1B, ZFP36, GMDS, TUBB4B, CLEC6A, S100A8, CITED4, ICOS, GCNT3, NLRP3, BZW2, DAAM1, C5AR1, XCL2, CLEC4D, PRDX5, CD9, FLNB, CD74, VSIG1, IQGAP2, SH3BGRL, PECAM1, FKBP11, GPR84, C1QC, HSPB1, S100A5, CSF1, IDH2, ANKRD1, MAL, PLAC8, ETS2, DSTN, IL1R2, APLP2, IFI30, MS4A8, GHRL, AGR2, TNF, MAPK13, ATF3, SGK1, CTSB, S100A12, PLSCR2, AREG, F3, PRSS23, KRT19, IER3, BAG2, AHSG, CYC1, ALDH2, MGST1, SLC44A4, H1-4, GPRC5A, SIRPA, PHLDA1, CLDN18, S100A9, CD84, NDUFS7, PTAFR, IL7R, SAMD9, HMGB1, CYBB, STX19, NET1, GK, COXFA4, BAIAP2L1, IFI6, SPTSSB, KRTCAP3, ATP5MC1, MACC1, CXCL9, NCF1, FDPS, LDHA, BRI3, KLF6, ANXA1, AFDN, RCAN1, TPX2, RNF144B, CD2AP, LRRC1, CCL4, ADA, CKS2, CFB, CFP, PTPRF, CYP51A1, CDA, NASP, CSF3R, H1-2, HMOX1, CXCR4, LGALS4, NKG7, TCIRG1, EPHA2, HSPD1, CPD, CIST1, C1QB, HK3, BCL2L15, C1GALT1, LMO7, GLIPR2, CXCL17, CD99, DERL3, KRT7, BLVRB, CXCL3, C1QA, PGC, TRIB1, LGR4, LYZ, PTGR1, CLU, PCNA, CXADR, IL1A, HTATIP2, CFD, PLS1, HERPUD1, DUSP2, COX7A2, EIF4EBP1, JCHAIN, SH3BGRL2, CD7, FOS, OSM, IDI1, CENPF, NFE2L3, BCL2A1, CAPN5, PEPD, NPEPPS, RND1, S100A13, ITGB6, S100A4, CAPN2, KRT18, MCRIP2, PLAAT3, DUT, CYCS, SPTBN1, CXXC5, KLF10, CKB, IFNG, ZNFX1, GKN2, CD8A, SLC25A5, TXNIP, LGMN, UBALD2, MT2A, ANKRD22, KLF4, CXCL16, CLEC4E, LAP3, FKBP4, TSC22D2, DHRS9, CLCA1, GARS1, TMPRSS2, S100A16, BASP1, CFI, IRF7, MARCKS, SMC4, PCLAF, TMPO, FCER1G, SMAGP, CTSZ, WFDC2, FBL, RAB11FIP1, OLR1, CTSD, MYC, HMGA1, SPC24, REXO2, TFF2, CRIP1, PDLIM1, RGS10, UQCRQ, IFIT2, NAAA, DSP, VIM, HES1, TCN1, MUC1, MZB1, JUNB, CD3E, PLLP, ATP6AP1, TNFRSF9, TYROBP, LAMB3, GZMA, CD83, ANXA2, SPINT2, ARHGAP21, CST3, CTSW, ANXA4, MX1, IRF1, FGL2, SYTL2, CDH1, PGA5, TNFRSF12A, HSPA1A, S100A2, CREG1, CD69, ELF3, AOAH, PLBD1, CA2, SPATS2L, SRGN, SDC4, ATP5F1A, CLTB, ALDH1A1, FMN1, EGR1, EZR, TIMP2, HVCN1, CCL3, CDKN1A, FAM234A, SPP1, CDKN1C, MX2, MCM4, TAGAP, ATP1B1, CXCL8, RANBP1, SOD2, TXN, CLEC4A, CHI3L1, ANXA3, TNFSF15, B4GALT1, CD52, DNASE2, CTNNA1, SAA2, TNFRSF4, LPCAT3, MIS18BP1, RGS1, KDELR3, TAMALIN, CAMK2D, MGST3, EXPH5, PIGR, RGCC, LRRK2, KCNK1, FABP5, CDH17, LMNB1, TXNDC17, CAPN8, ANXA10, LDHB, NPC2, IL1RN, MYO6, STMN1, C3, STRBP, RAP2B, RASEF, CLEC3B, TFF1, TFF3, ZC3H12C, IL4I1, TNFAIP6, P4HB, GOT2, FAM174B, HS3ST1, TMEM54, CTLA4, PRR13, IGSF5, TUBA1B, GALNT3, EPCAM, SERPINE1, PLTP, ARHGAP5, GCHFR, CLDN4, PSMB5, NFKBIA, KRT8, CLIC1, PLEK, FTL, IFIT1, GPR183, CKAP4, TXNDC5, BATF3, TCIM, SLC1A5, GADD45A, FILIP1L, AGPAT2, HTRA1, HEBP1, CXCR1, SNX10, SYNE2, CTSL, ID3, TLR2, RARRES2, PLP2, MARCKSL1, SDS
